Paper: PMC11986555
Gene lists read by software from the paper's tables and supplementary files (Rummagene). Names were converted to human gene symbols, whatever the organism studied; row order is not kept.

Column: mmc1.docx-1-Gene
Genes (44): ACYP1, ADORA3, AIDA, APOC1, APOE, CDCA3, CHRDL1, COCH, COL11A1, COL1A1, COL3A1, COL5A2, DES, DMXL1, EFR3A, FOSB, FOXF1, GMFG, HNRNPAB, IGF2R, KBTBD11, LAPTM5, LMNB2, MAP4K4, MAZ, MEIS2, MRPL33, MS4A4A, MT1E, MYH11, OLFML2B, OLFML3, POSTN, PTCD3, RNASE1, SAT1, SERPINE2, STAB1, SYNM, TIMM8B, TNFSF10, TYROBP, VCAN, VSIG4
